Gene lists read by software from the paper's tables and supplementary files (Rummagene). Names were converted to human gene symbols, whatever the organism studied; row order is not kept.

Genes (21): ATP6V1B2 ATP6V1H CAPZA1 CAPZB CORO1B CORO1C CORO2B CORO6 HLA-A THBS2 THBS3 THBS4 TUBA1C TUBA8 TUBAL3 TUBB2A TUBB3 TUBB4A TUBB4B TUBB6 TUBB8
Column: molecules-29-04818.nxml-Table_1-Protein_Description

Genes (7): ATP6V1A CAPZA2 CORO1A HLA-G THBS1 TUBA4A TUBB
Column: molecules-29-04818.nxml-Table_1-Gene_Name

Paper: PMC11510507
